Source: Rummagene, which extracts columns of genes from supplementary tables. Genes are given as human symbols even where the study used another organism, and not in the table's order.

Genes (1778): A2M ABAT ABCA3 ABCA7 ABCD1 ABHD12 ABHD16B ABHD17A ABHD17B ABHD2 ABHD5 ABL2 ABLIM1 ABLIM3 ABRACL ACAA1 ACER2 ACKR4 ACO1 ACOT7 ACP5 ACSL1 ACSL4 ACSL5 ACSS2 ACTB ACTR3 ACTR3B ACTRT3 ACVR1C ACYP2 ADA ADAM15 ADAM23 ADAM9 ADAMTS14 ADAMTS4 ADAMTS5 ADAMTSL1 ADAP1 ADD2 ADGRG1 ADGRG3 ADI1 ADISSP ADK ADORA1 ADRA1D ADRA2C ADRM1 AGFG2 AGPAT2 AHCYL2 AHNAK2 AHR AK3 AK5 AKAP8L AKAP9 AKR1B1 AKR1C1 ALAD ALAS1 ALDH4A1 ALOX5AP ALS2CL AMD1 AMIGO1 AMPD2 ANGPTL4 ANKIB1 ANKRD1 ANKRD12 ANKRD29 ANKRD30BL ANKRD33B ANKRD65 ANKRD9 ANKS1A ANO10 ANO4 ANPEP ANXA4 ANXA6 AOX1 AP1B1 AP1M1 AP1S1 AP1S2 AP1S3 AP2A1 AP2S1 AP3B1 AP3D1 AP3M2 AP5Z1 APBA1 APBB1 APBB1IP APC APCDD1L APEH APLP1 APLP2 APMAP APOBEC3C APOBEC3F APOL2 AQP1 ARF4 ARFGAP1 ARFGAP3 ARHGAP15 ARHGAP18 ARHGAP22 ARHGAP24 ARHGAP29 ARHGDIB ARHGDIG ARHGEF28 ARHGEF37 ARID5A ARL15 ARL2BP ARL4C ARL6IP5 ARL8B ARMCX1 ARMCX2 ARMCX3 ARMCX4 ARMH4 ARPC1B ARPC2 ARSB ARSJ ASAH1 ASCC2 ASCC3 ASL ASPH ASPHD1 ASPNAT ASS1 ATG4A ATG4B ATL1 ATOH8 ATOSA ATOX1 ATP13A1 ATP13A3 ATP1A3 ATP1B3 ATP2A3 ATP2B4 ATP5F1B ATP5IF1 ATP5MC3 ATP6AP1 ATP6V0B ATP6V0C ATP6V0D1 ATP6V0E1 ATP6V1A ATP6V1E1 ATP6V1G1 ATP6V1H ATP8B1 ATP9A ATRX ATXN10 B3GALNT1 B3GAT3 B3GNT2 B3GNT8 B4GALNT1 B4GALNT4 BAALC BAG2 BAG3 BAIAP2L2 BASP1 BAX BCAP29 BCAP31 BCHE BCL2L1 BCL7A BCR BDH1 BDH2 BDNF BEAN1 BEX1 BEX3 BHMT2 BICD2 BID BLCAP BMP2 BMPER BMPR1B BMPR2 BOP1 BPNT2 BRK1 BST1 BST2 BTBD9 BTD BTG2 BTN2A2 BZW2 C11orf87 C19orf53 C1GALT1C1 C1QTNF1 C2CD2 C3orf52 C5orf15 C8orf33 CA12 CAB39L CABLES1 CACNA1A CACNA1G CACNG7 CALM1 CALM3 CALU CAMK2D CAMK2N1 CAPG CAPN1 CAPNS1 CAPZA2 CARD10 CARD19 CAT CATSPERT CAV1 CAV2 CBFB CBR1 CBX6 CCBE1 CCDC107 CCDC112 CCDC124 CCDC136 CCDC69 CCDC9B CCL2 CCL24 CCL26 CCL5 CCM2 CCND1 CCND2 CCND3 CCNG1 CCNQ CCR7 CCT7 CD14 CD24 CD2AP CD320 CD36 CD38 CD46 CD63 CD79A CD81 CD82 CD99L2 CDA CDC14B CDC42EP2 CDC50A CDCP1 CDH10 CDH19 CDH24 CDH6 CDIP1 CDIPT CDK6 CDKN1A CDR2L CDS2 CEBPA CEBPE CELF2 CEMIP CEND1 CEP170B CERK CERT1 CES4A CETN2 CFLAR CGA CGREF1 CHCHD10 CHCHD7 CHI3L1 CHMP4B CHN2 CHST12 CHST2 CHST7 CHSY3 CKB CLCNKA CLDN11 CLEC11A CLEC3B CLIC1 CLIP2 CLMP CLN5 CLPTM1 CLPTM1L CLTA CLTB CLU CMBL CMTM6 CNGA3 CNIH3 CNPPD1 CNTN3 COG6 COL18A1 COLEC12 COLGALT1 COMMD7 COMP COPB2 COPE COPS8 COPS9 CORO1B CORO1C CORO2A CORO2B COX5B COX6B1 COX7A1 COX7A2 CPEB2 CPED1 CPNE3 CPOX CPPED1 CPXM1 CPZ CREB5 CRELD1 CRELD2 CRIM1 CRYAB CRYL1 CSF2RB CSMD2 CST2 CST6 CSTB CTNNAL1 CTNNB1 CTSB CTSH CTSL CTSS CTSZ CTXN1 CXCL1 CXCL14 CXCL5 CXCL6 CXCL8 CYB561 CYB5R1 CYB5R3 CYBA CYBB CYBRD1 CYCS CYFIP2 CYLD CYP1B1 CYP2S1 CYP51A1 CYSTM1 DAB2 DAG1 DAGLB DAPK1 DAPK3 DBN1 DBNDD1 DCBLD2 DCLK1 DCTN1 DCTN3 DDA1 DDIT4L DDR1 DDRGK1 DDX1 DDX41 DECR2 DEDD2 DEFA4 DENND3 DGCR6L DHCR24 DHCR7 DHRS2 DHRS7 DIRAS1 DIXDC1 DLX3 DNAAF9 DNAJB4 DNAJC5 DNASE1L3 DNER DOCK2 DOCK3 DOCK4 DOCK8 DOK3 DOK5 DPH3 DPP4 DRAP1 DSP DST DSTN DUSP14 DUSP3 DUSP4 DUSP5 DUSP6 DYNC1I1 DYNC1I2 DYNLL2 DYNLRB1 DYNLT3 DYSF EBF3 ECE1 ECI2 EDEM1 EDEM3 EDN1 EDNRA EDNRB EEF1A2 EFNA5 EFR3B EGFL7 EHD1 EHD3 EIF1AX EIF2AK3 EIF3G EIF4E EIF5B EIPR1 ELFN1 ELL2 ELOVL6 EMC3 EMCN EMILIN1 EN1 ENDOD1 ENG ENPP4 ENTPD6 EPB41L1 EPB41L3 EPB41L4B EPDR1 EPGN EPHA5 EPHB1 EPHX1 ERAP2 ERBIN ERCC2 ERG ERGIC1 ERLEC1 ERMP1 ESF1 ETFB ETS2 ETV1 EVI5L EXD2 EXOC6B EXOSC4 EXPH5 EXT1 EXTL3 F10 F3 FABP3 FAM107B FAM131B FAM131C FAM171A2 FAM171B FAM174A FAM180A FAM20C FAM219A FAM3C FAM43A FAM50A FAM78A FAM8A1 FAR2 FARS2 FASN FAT3 FBXL12 FBXL16 FBXL2 FBXO10 FBXO33 FBXO41 FBXW5 FCHSD1 FCRLA FCRLB FDFT1 FEM1C FEZ2 FGD4 FGF1 FGF5 FGFR1 FHL1 FHOD1 FHOD3 FITM2 FJX1 FKBP1B FKBP2 FKBP8 FLG FLNC FMN1 FMNL2 FNDC3A FNDC4 FOCAD FOLR3 FOSL1 FOXL2 FOXO3 FRMD3 FRMD6 FRMD8 FRY FSCN1 FSD1 FTH1 FTL FUCA1 FUCA2 FURIN FXYD5 FYCO1 FZD5 G6PD GABBR2 GAD1 GAK GAL GALNT1 GALNT11 GALNT15 GALNT18 GALNT2 GALNT5 GALNT6 GALNT7 GAMT GAPDH GAS6 GBE1 GDF11 GDF5 GET3 GFPT1 GFUS GGH GGT5 GHR GINM1 GIPC1 GIPC2 GLCCI1 GLIPR1 GLRB GLRX GLS GLUL GM2A GMFB GMIP GNA11 GNAI2 GNAQ GNAS GNAZ GNB2 GNG11 GNG12 GNG2 GNG7 GOLGA4 GOLIM4 GORASP2 GPAT4 GPC1 GPD1L GPR155 GPR4 GPR68 GPX1 GPX3 GRAMD1B GRAMD1C GRAMD4 GRB14 GREM1 GSKIP GSN GSTM2 GSTM3 GSTT1 GUK1 GYG2 GYS1 H1-2 H2AC11 H2AC15 H2AC6 H2AC8 H2AJ H2BC11 H2BC12 H2BC21 H2BC5 H4C4 H4C8 HADHA HADHB HAS2 HBEGF HCLS1 HDAC11 HDGFL2 HECA HECW1 HECW2 HELZ2 HERC4 HFE HHIPL1 HIBADH HIBCH HIGD1A HIGD2A HIPK2 HK2 HM13 HMG20B HMGA1 HMGA2 HMGCR HMGCS1 HMOX1 HOMER3 HOXB8 HOXC10 HPCAL1 HPD HS1BP3 HSD11B1 HSD17B12 HSD17B14 HSD17B4 HSDL2 HSP90AA1 HSP90AB1 HSPA1A HSPA1B HSPA4 HSPB1 HSPB6 HSPB7 HSPB8 HSPH1 HTATIP2 HTR1F HTR2A HTT HYAL2 ICAM1 IDH3G IDO1 IFFO1 IFI27 IFI30 IFI6 IFITM10 IFNAR1 IFT54 IGF2BP3 IGFBP2 IGFBP4 IGFBP6 IGIP IKBIP IKBKB IKZF2 IL11 IL13RA2 IL17D IL17RA IL17RE IL33 IL6R IL6ST IL7R INA INF2 INHBA INPP4B INPP5A INSIG1 IQCE IQSEC1 IRS1 ISG15 ISM1 ISOC2 ITGA2 ITGA3 ITGA7 ITGB2 ITGB3 ITGB7 ITM2B ITPR1 ITPRID2 ITSN1 IVL JADE2 JAK1 JCHAIN JOSD2 JPT1 JUP KALRN KAT2B KATNAL1 KCNAB2 KCNC3 KCNC4 KCND2 KCNIP3 KCNJ15 KCNJ8 KCNK6 KCNN4 KCNQ3 KCNS3 KCTD10 KCTD12 KCTD4 KCTD9 KDELR1 KDELR2 KDELR3 KIAA0930 KIAA1217 KIAA1549 KIF13A KIF17 KIF1B KIF1C KIF3B KIF3C KIFC2 KIT KITLG KLF6 KLHDC8B KLHL13 KLHL2 KLHL21 KLHL9 KNDC1 KRR1 KRT19 KRT33B KRT34 KRTAP1-1 KRTAP1-5 KRTAP2-1 KRTAP2-3 KRTAP4-12 KRTAP4-9 L1CAM LACTB LAIR1 LAMA3 LAMC2 LAMTOR4 LAP3 LAPTM4A LAPTM4B LAPTM5 LARGE1 LAT2 LAYN LCE2A LCE2B LCE3D LDHD LDLR LDOC1 LENG8 LEP LGALS1 LGALS12 LGALS9 LGI2 LHFPL2 LHFPL6 LIF LIMK1 LIMK2 LIN7B LIPG LMF2 LMOD1 LNPEP LOXL4 LPCAT1 LPIN1 LPIN3 LRFN3 LRG1 LRIG1 LRP10 LRP3 LRP4 LRP8 LRPAP1 LRRC3 LRRC32 LRRC8A LRRFIP2 LRRN4CL LSM4 LSS LST1 LY6E LY6K LYL1 LYN LYNX1 LYPD3 LYPD6B LYPLA2 LZTR1 LZTS3 MACIR MAFB MAFF MAGI1 MAGT1 MALL MAN1A1 MANF MAP1B MAP1LC3A MAP1LC3B MAP1S MAP2K3 MAP3K11 MAP3K7CL MAP4 MAP4K4 MAP7D2 MAPK13 MAPKAPK3 MAPRE2 MAPRE3 MARCHF2 MARK4 MAST4 MATN2 MAVS MBOAT7 MCOLN1 MDGA1 MDH1 ME1 MEDAG MEF2C MEGF9 MFSD6 MGARP MGAT4B MGST1 MGST3 MICA MICAL3 MIEF2 MIGA1 MIGA2 MIMS2 MLEC MMD MMP1 MMP10 MMP12 MMP14 MMP15 MMP25 MMP3 MMP9 MMRN2 MNDA MOB1B MOB3A MOGS MOSPD3 MOXD1 MPP1 MPP2 MPV17L2 MPZ MRAP2 MREG MROH1 MRPL33 MRPL36 MRPL4 MRPL41 MRPS12 MRPS28 MRPS5 MSI2 MSN MSR1 MTPN MTRFR MTUS2 MUC13 MVD MX1 MYADM MYB MYD88 MYDGF MYH2 MYO10 MYO1E MYO1F MYO1G MYO5A MYO6 MYORG NAA10 NAA20 NAAA NABP1 NACAD NACC1 NAGK NAMPT NANS NAP1L2 NAPA NBEAL1 NCALD NCDN NCEH1 NCF1 NCKAP1 NCLN NCS1 NDFIP1 NDNF NDRG3 NDRG4 NDUFA1 NDUFA11 NDUFA13 NDUFA2 NDUFA7 NDUFAF8 NDUFB2 NDUFB7 NDUFS7 NDUFV3 NECAB3 NEFL NEFM NET1 NETO2 NEU1 NEXN NFASC NFIL3 NIBAN2 NIPAL2 NKX3-1 NOG NOL6 NOSIP NOTCH3 NPAS1 NPDC1 NPR3 NPTX1 NPTX2 NPTXR NQO1 NR3C2 NR4A3 NRBP2 NRK NRN1 NRROS NRSN1 NSDHL NSMF NT5E NTN4 NTNG1 NTNG2 NTRK2 NUCB1 NUDCD3 NUDT19 NUDT9 NUP210 NXF3 NXPH3 NYNRIN OAF OAT OAZ1 OGDH OGFRL1 OLFM1 OLFM2 ORAI2 OSBP2 OSBPL1A OSR1 OSR2 OST4 OSTF1 OSTM1 OXT P3H2 PALLD PALS1 PAM PANK3 PANX2 PAPPA PAPSS1 PCBP3 PCBP4 PCDH10 PCMT1 PCOLCE2 PCSK1 PCYOX1 PCYT2 PDCD1LG2 PDCD5 PDE1A PDE3A PDE4B PDE7B PDIA5 PDK4 PDLIM5 PDP1 PDZRN3 PEBP1 PEG10 PENK PEPD PERP PEX26 PF4V1 PFKL PFKM PGAP6 PGD PGPEP1 PGRMC1 PHACTR1 PHACTR2 PHACTR3 PHLDA1 PHLDA2 PHLDB3 PI4K2B PIANP PICALM PID1 PIK3AP1 PIK3C2A PIK3IP1 PIK3R1 PIK3R2 PIK3R3 PIN1 PIP5K1C PITPNC1 PITPNM3 PJA2 PKIA PKIG PKM PLA2G15 PLA2G4A PLA2G4C PLA2R1 PLAG1 PLAT PLAU PLAUR PLCB1 PLCB4 PLCD1 PLCG2 PLD5 PLEK PLEKHA4 PLEKHA6 PLEKHB2 PLEKHG4 PLEKHN1 PLIN2 PLIN3 PLOD2 PLPP1 PLPP2 PLPPR2 PLXNA3 PLXNA4 PLXNB1 PLXNB3 PMEPA1 PMPCA PNPLA6 PODXL PODXL2 POFUT2 POLE4 POLR2L POLR3G PON2 POPDC1 POPDC3 POU2F2 PPARA PPIP5K2 PPM1K PPP1R12C PPP1R18 PPP1R7 PPP2CB PPP2R1A PPP2R1B PPP2R2C PPP3CA PPP3CC PRADC1 PRAG1 PRB1 PRDX1 PRDX2 PREX1 PRICKLE2 PRIM2 PRKACA PRKAR1B PRKAR2B PRKCD PRKG2 PRMT1 PRNP PROCR PRPS2 PRRC1 PRSS12 PRSS3 PRSS57 PRTN3 PRUNE2 PRXL2C PSCA PSD4 PSEN2 PSG1 PSG4 PSG6 PSG9 PSMA7 PSMB9 PSMD14 PSMD2 PTAR1 PTCHD4 PTGER2 PTK2 PTP4A1 PTPN1 PTPN12 PTPN22 PTPRCAP PTTG1IP PUS7L PYCR3 PYGL QPCTL QPRT RAB10 RAB11A RAB11B RAB13 RAB1A RAB1B RAB22A RAB3A RAB3B RAB3D RAB6B RAB9A RABAC1 RABGAP1L RAC2 RAC3 RAD23B RAI14 RALA RALB RALGPS2 RANBP2 RANBP6 RANGAP1 RARS1 RASA1 RASA2 RASD1 RASD2 RASGRP2 RASL10B RASSF1 RASSF2 RASSF3 RBM24 RBMS1 RBPJ RBPMS RCN2 RECK REEP2 REEP3 REEP5 REEP6 RELB RETSAT RFTN1 RGCC RGMB RGS12 RGS14 RGS16 RGS19 RGS20 RGS3 RGS4 RGS7 RHCG RHOQ RIGI RIMS1 RIN2 RINL RIPOR2 RMDN3 RNASE2 RND3 RNF11 RNF112 RNF145 RNF152 RNF182 RNGTT ROCK2 RP2 RPS19BP1 RPS6KA1 RRAD RRAGA RRAS RRAS2 RRBP1 RRM2B RSPO3 RSU1 RTCB RTF2 RTL8C RTN2 RTN4 S100A9 S1PR4 SACM1L SACS SAMD4A SAMD4B SAMHD1 SAR1B SARAF SASH3 SAT1 SBDS SCAMP1 SCAND1 SCARB2 SCARF2 SCD SCD5 SCFD2 SCG2 SCG5 SCIN SCOC SCRN1 SCUBE3 SDCBP SDF2L1 SEC13 SEC61B SEC61G SEC62 SECISBP2L SECTM1 SELENOI SELENOK SELENOM SELENOT SELPLG SEMA3A SEMA3F SEMA4F SEMA6C SEMA7A SEPTIN10 SEPTIN9 SERHL2 SERINC1 SERINC2 SERINC3 SERPINB2 SERPINE2 SERPINI1 SERTAD2 SFRP1 SGCA SGCB SGIP1 SGTB SH2D5 SH3BGRL SH3BGRL3 SH3RF1 SHANK1 SHANK3 SHC3 SHE SHISA5 SIGLEC15 SIGMAR1 SIL1 SIN3B SIPA1L1 SIRPA SIRT6 SKAP2 SKP1 SLA SLC10A3 SLC16A2 SLC16A8 SLC17A5 SLC17A9 SLC1A1 SLC1A2 SLC20A2 SLC22A4 SLC25A1 SLC25A20 SLC25A23 SLC25A38 SLC25A39 SLC27A4 SLC29A1 SLC29A2 SLC2A10 SLC2A11 SLC2A13 SLC2A5 SLC2A6 SLC2A8 SLC31A2 SLC35E3 SLC35E4 SLC35F2 SLC35F3 SLC35F5 SLC36A1 SLC38A12 SLC39A10 SLC39A6 SLC41A3 SLC44A1 SLC44A3 SLC4A3 SLC4A4 SLC66A3 SLC6A17 SLC6A6 SLC6A8 SLC75A1 SLC7A8 SLC8A1 SLC9A6 SLC9A7 SLMAP SMIM29 SMIM3 SMPD1 SMTN SMURF2 SNAPC3 SNCG SND1 SNN SNPH SNRNP25 SNRPA1 SNU13 SNX18 SNX3 SNX8 SOCS4 SOD1 SOD2 SORBS1 SORT1 SPATA18 SPATC1L SPCS3 SPEG SPHK1 SPINT1 SPINT2 SPN SPOCD1 SPON1 SPP1 SPR SPRED3 SPRY2 SPRY4 SPRYD3 SPTBN1 SPTBN4 SQLE SQSTM1 SRC SREBF2 SRGN SRPK1 SRPK3 SRXN1 SSBP3 SSR3 SSTR1 ST13 ST3GAL4 STARD13 STARD5 STARD7 STAT1 STAT6 STC1 STC2 STEAP1 STEAP1B STEAP2 STEAP3 STK10 STK17A STK17B STK25 STK26 STK39 STMN2 STMN3 STRBP STX1B STX3 STXBP1 STXBP2 SUGCT SUMO3 SUPT5H SURF4 SUSD1 SUSD2 SYAP1 SYK SYNGR1 SYNGR2 SYNJ1 SYNPO SYT11 SYT5 TAF13 TAF7 TAF7L TAFA5 TANC1 TANGO2 TARP TBC1D4 TBC1D8B TBC1D9B TBCB TBL2 TBXAS1 TCAF1 TCAIM TCEAL3 TCEAL4 TCEAL8 TCEAL9 TCF7 TESK1 TFPI TFPI2 TGFA TGFBR2 TGM2 TGOLN2 THEMIS2 THY1 TIGAR TIMM17A TIMP1 TINAGL1 TIPARP TJP2 TKT TLE1 TLE5 TLK1 TLL2 TM2D2 TM4SF1 TM7SF3 TMED9 TMEM106A TMEM123 TMEM127 TMEM131 TMEM135 TMEM14A TMEM150C TMEM151A TMEM158 TMEM165 TMEM171 TMEM178A TMEM185A TMEM187 TMEM198 TMEM208 TMEM214 TMEM229B TMEM245 TMEM255B TMEM263 TMEM35A TMEM38A TMEM38B TMEM47 TMEM50B TMEM51 TMEM59 TMEM63B TMEM87B TMEM8B TMEM98 TMOD2 TMTC1 TMTC3 TNFAIP3 TNFRSF10A TNFRSF10D TNFRSF11A TNFRSF19 TNIP1 TNPO1 TNRC6B TNXB TOM1L2 TOMM34 TOR1B TP53INP2 TPD52 TPD52L2 TPGS2 TPM3 TPM4 TPRG1L TPST2 TRAK1 TRAK2 TRAM1 TRAPPC5 TRAPPC6A TRIM2 TRIM29 TRIM58 TRIP6 TRMT1 TRPV2 TSC22D4 TSEN34 TSHZ3 TSKU TSLIG3A TSPAN10 TSPAN11 TSPAN13 TSPAN17 TSPAN5 TSPAN9 TSPO TST TTPAL TUB TUBA1A TUBA1B TUBA1C TUBB TUBB2A TUBB2B TUBB3 TUBB4B TUSC3 TVP23B TWSG1 TXN TXNDC15 TXNDC9 TXNRD1 TYRO3 UAP1L1 UBASH3B UBE2A UBE2B UBE2H UBE2W UBE3C UBL5 UBR3 UBXN8 UCHL1 UFM1 UHMK1 ULBP2 ULBP3 UNC13B UNC45A UQCC1 UQCR11 USP53 USP9X UST UXS1 VAMP1 VAMP3 VAMP5 VASP VAT1L VBP1 VCP VCPIP1 VDAC1 VEGFC VGF VGLL3 VOPP1 VPS41 VSTM2L VWCE WAS WASL WDR44 WFS1 WIPI2 WIZ WLS WNT5B WWC1 WWP1 WWTR1 XYLB YIF1B YIPF3 YKT6 YPEL5 YWHAQ YWHAZ ZBTB4 ZBTB47 ZC3H7B ZDHHC1 ZDHHC12 ZDHHC13 ZDHHC14 ZDHHC16 ZDHHC21 ZDHHC23 ZDHHC8 ZEB2 ZFTA ZMPSTE24 ZNF217 ZNF274 ZNF385D ZNF470 ZNF528 ZNF536 ZNF560 ZNF578 ZNF600 ZNF622 ZNFX1 ZSCAN18 ZYX
Column: 41514_2018_23_MOESM4_ESM.xlsx-comparing_sign_diff_genes-gene_short_name
Caption: revealed a strong correlation with processes of the immune response among others (Supplementary Table **S1**)  Supplementary Table S1

Genes (2284): AAGAB AARS2 AASDH AASDHPPT ABCA1 ABCA6 ABCA8 ABCA9 ABCB6 ABCD4 ABHD13 ABHD4 ACAD10 ACADM ACBD6 ACD ACKR3 ACSS3 ACTL6A ACTR10 ACVR1 ACVR1B ACVR2A ADAM12 ADAM19 ADAM33 ADAMTS1 ADAMTS10 ADAMTS6 ADAR ADARB1 ADAT1 ADCK2 ADCY7 ADGRA2 ADGRD1 ADGRG6 ADGRL4 ADM ADM2 ADNP2 ADO ADORA2B ADTRP AEBP1 AEN AFAP1 AFAP1L1 AGA AGAP5 AGO1 AGPAT5 AGRN AGTR1 AGTRAP AHCTF1 AIFM2 AIRIM AJUBA AK2 AKAP1 AKNA ALDH1A3 ALDH1L2 ALDH7A1 ALDH9A1 ALG10 ALG10B ALG6 ALKBH2 ALKBH3 ALKBH8 ALPK1 ALPK2 ALYREF AMIGO2 ANAPC4 ANGEL2 ANGPTL2 ANKLE2 ANKRD10 ANKRD11 ANKRD28 ANKRD37 ANKRD44 ANKS3 ANKS6 ANLN ANO6 ANP32B ANP32E AP2A2 AP4E1 APBB2 APH1A API5 APOL3 APOL6 APOLD1 APPBP2 APPL2 ARAP3 ARGLU1 ARHGAP11A ARHGAP20 ARHGAP26 ARHGAP28 ARHGAP32 ARHGEF17 ARHGEF2 ARHGEF40 ARHGEF7 ARHGEF9 ARID2 ARL10 ARL13B ARL4A ARL5B ARL6IP1 ARNT ARRDC3 ARSI ASAP3 ASB1 ASB13 ASB8 ASF1B ASH2L ASNS ASPM ATAD2 ATAD5 ATF3 ATF4 ATG10 ATG14 ATG16L2 ATMIN ATP10A ATP11B ATP5MC2 ATP6V0A2 ATXN1L ATXN2L ATXN7L2 ATXN7L3B AURKB AVPI1 AXIN1 AXL AZI2 B3GALNT2 B3GALT6 BACH1 BAHCC1 BANP BARD1 BBC3 BCAS2 BCAT1 BCDIN3D BCKDHA BCL3 BCL6 BCL7C BDKRB1 BDKRB2 BEND7 BGN BHLHE40 BICD1 BICRAL BIRC5 BKGD BLM BLMH BLTP3A BMS1 BNC1 BNC2 BOC BRCA1 BRCA2 BRD4 BRD8 BRIP1 BTAF1 BTBD19 BTF3L4 BTG3 BUB3 BUD13 C11orf96 C12orf57 C15orf61 C17orf58 C17orf75 C18orf54 C1QTNF6 C1R C1S C1orf174 C1orf198 C1orf52 C2CD3 C2CD5 C3 C5AR1 C5orf22 C5orf34 C8orf88 C9orf40 CABLES2 CACYBP CADM3 CALB2 CALCOCO1 CALCOCO2 CAMKK1 CAND1 CAPN15 CAPRIN2 CARHSP1 CARS1 CASC3 CASKIN2 CASP1 CASP4 CASP7 CAVIN2 CBFA2T2 CBS CBX1 CBX4 CCDC117 CCDC14 CCDC149 CCDC15 CCDC163 CCDC28A CCDC40 CCDC57 CCDC59 CCDC71L CCDC80 CCDC85A CCDC89 CCHCR1 CCN1 CCN2 CCN4 CCN5 CCNA2 CCNB1 CCNB1IP1 CCNB2 CCNE2 CCNF CCNI CCNY CCP110 CCT2 CCZ1 CDC20 CDC40 CDC42BPA CDC42EP1 CDC42EP3 CDC45 CDC50B CDC6 CDC7 CDCA2 CDCA3 CDCA4 CDCA5 CDCA8 CDH11 CDH13 CDH2 CDK1 CDK2 CDK4 CDK5RAP2 CDK5RAP3 CDKAL1 CDKN1B CDKN2B CDKN2C CDKN3 CDR2 CDT1 CEACAM19 CEBPD CEBPG CELF1 CENPA CENPE CENPF CENPH CENPI CENPK CENPL CENPN CENPQ CENPU CENPW CEP120 CEP126 CEP128 CEP135 CEP162 CEP192 CEP55 CEP57 CEP78 CEP85 CEP97 CES2 CFAP107 CFAP97 CFB CFDP1 CFI CH25H CHAC1 CHAF1A CHAF1B CHAMP1 CHD1L CHD4 CHEK1 CHIC2 CHMP6 CHN1 CHRD CHRNB1 CHST14 CHSY1 CHTF18 CIAO3 CIART CIMAP1B CIP2A CKAP2 CKAP2L CKS1B CLCN7 CLDN14 CLIP1 CLK2 CLN6 CLNS1A CLOCK CLPX CLSPN CMKLR2 CMTM3 CMTR2 CNIH4 CNN1 CNN2 CNOT1 CNOT10 CNOT12 CNOT2 CNOT6L CNTROB COASY COG2 COIL COL11A1 COL12A1 COL14A1 COL15A1 COL16A1 COL4A1 COL4A2 COL5A1 COL5A2 COL6A3 COL8A2 COPS3 COPZ1 COQ2 COQ8B COX18 CPAP CPE CPEB1 CPLANE2 CPNE2 CPNE8 CPQ CPS1 CPSF2 CPSF6 CPSF7 CRABP2 CRAMP1 CREB3L1 CREBBP CREBZF CRIP1 CRISPLD2 CRMP1 CROCC CRTC3 CRY1 CRY2 CRYGS CSNK2A2 CSPG4 CSRNP1 CSRP2 CSTA CSTF2T CTCF CTDNEP1 CTDSP1 CTDSP2 CTDSPL2 CTF1 CTH CTHRC1 CTIF CTPS1 CTSK CUL9 CXCL2 CXXC1 CYB5B CYB5R2 CYB5R5 CYTH1 DAAM1 DAAM2 DAB1 DACT1 DARS1 DAZAP1 DBF4 DBF4B DBP DCAF5 DCHS1 DCLK2 DCLRE1A DCLRE1B DCN DCPS DCUN1D4 DCUN1D5 DDIAS DDIT3 DDIT4 DDR2 DDX11 DDX18 DDX19B DDX20 DDX21 DDX47 DDX50 DDX54 DDX60L DEK DENND2B DENND4B DEPDC1 DEPDC1B DEPP1 DEPTOR DERA DESI2 DFFB DHODH DHRS3 DHX33 DHX58 DIAPH3 DIS3L DLC1 DLG1 DLG3 DLGAP5 DLST DMAP1 DMD DNA2 DNAJA3 DNAJB1 DNAJB12 DNAJB9 DNAJC18 DNAJC19 DNAJC22 DNAJC9 DNAL4 DNMT3B DOCK1 DOCK11 DONSON DOT1L DPF3 DPH5 DPH6 DPT DPYSL2 DPYSL3 DPYSL4 DR1 DRAM1 DRD4 DSE DTL DTNB DTX3L DTYMK DUSP10 DUSP12 DUT DVL2 DVL3 DYM DYNC2H1 DYRK4 DZIP3 E2F1 E2F7 EAPP EBAG9 EBF1 ECH1 ECHDC2 ECI1 ECM1 ECM2 ECT2 EDRF1 EEFSEC EEIG1 EEIG2 EFEMP1 EFEMP2 EFR3A EGLN1 EGR1 EGR3 EHBP1L1 EIF1 EIF1B EIF2A EIF2B5 EIF2D EIF2S2 EIF3E EIF3F EIF3L EIF3M EIF4A3 EIF4B EIF4EBP1 EIF5 ELAC1 ELF2 ELF4 ELK4 ELN ELP4 EMG1 EMP1 EMSY ENKD1 ENO1 ENO2 ENOSF1 ENOX1 ENTPD5 EP400 EPC1 EPC2 EPHA2 EPHA4 EPHB3 EPOP EPRS1 EPS15 EPS8 EPSTI1 ERBB3 ERCC4 ERH ERI2 ERI3 ERMAP ERN1 ERP29 ESCO2 ESPL1 ETFBKMT ETS1 ETV6 EVC EVC2 EVI5 EVL EXO1 EXO5 EXOG EXOSC2 EXOSC8 EZH2 EZR F2R FAAP100 FAAP24 FAF1 FAM111A FAM111B FAM13A FAM193B FAM20B FAM222B FAM76B FANCA FANCC FANCD2 FANCE FANCG FANCI FAP FBF1 FBL FBLN1 FBLN2 FBLN5 FBLN7 FBN1 FBXL20 FBXL7 FBXO25 FBXO34 FBXO4 FBXO42 FBXO45 FBXO5 FBXW8 FCF1 FECH FEN1 FERMT2 FERRY3 FGF9 FGFR3 FHL2 FHL3 FIBIN FICD FIG4 FIGNL1 FKBP10 FKBP11 FLI1 FLNB FLT3LG FMOD FMR1 FNBP4 FNDC1 FOS FOSB FOXC1 FOXF2 FOXJ2 FOXK2 FOXM1 FOXO1 FOXP1 FOXRED1 FOXRED2 FRA10AC1 FRRS1 FRS2 FRS3 FSTL3 FUBP1 FUS FUT8 FYRD1 FZD1 FZD2 FZD4 FZD7 FZD8 G0S2 GAA GAB2 GABBR1 GABPB2 GADD45A GADD45B GALC GALNS GALNT12 GAS1 GAS2L3 GAS7 GATA6 GATAD2B GBP1 GBP2 GBP4 GDAP1 GDAP2 GDF15 GDF6 GEM GEMIN2 GFRA1 GGACT GGCT GGPS1 GHITM GIGYF1 GINS3 GJA1 GLG1 GLI2 GLIPR2 GLIS2 GLRX5 GLT8D2 GMEB1 GMNN GMPS GNA13 GNAI3 GOLGA1 GOLGA8A GOLM1 GOSR1 GOT1 GPAM GPATCH2 GPBP1 GPBP1L1 GPC2 GPC6 GPCPD1 GPHN GPNMB GPR107 GPR85 GPT2 GPX7 GRAMD2B GRB10 GRHL1 GRPEL2 GRTP1 GSDMD GSDME GSE1 GSK3B GTF2E1 GTF2H3 GTF3A GTPBP2 GTPBP8 GTSE1 GUF1 GUSB GXYLT2 GYPC H1-10 H2AX H2AZ1 H3-3A H3-3B H6PD HAPLN1 HARBI1 HAUS1 HAUS2 HAUS8 HAX1 HCN3 HDAC4 HDAC6 HDDC2 HDGF HDHD2 HDHD3 HDIP1 HECTD2 HEG1 HELLS HEPH HERPUD1 HES1 HEXA HEY1 HIC1 HIF1A HIF1AN HIKESHI HIVEP1 HJURP HLCS HLTF HLX HMCN1 HMG20A HMGB1 HMGB2 HMGB3 HMGN2 HMMR HNMT HNRNPA0 HNRNPA1L2 HNRNPD HNRNPDL HNRNPF HNRNPR HNRNPU HNRNPUL1 HOMER2 HOXB9 HOXD9 HP1BP3 HS3ST3A1 HSPA12A HSPA13 HSPA14 HSPA2 HSPA9 HTRA1 HTRA3 HYOU1 IARS1 IBTK ICE2 ID3 ID4 IDE IER2 IFI16 IFI35 IFI44 IFIT1 IFIT2 IFIT3 IFITM1 IFITM3 IFRD1 IFT172 IFT38 IFT46 IFT81 IGF1 IGF1R IGF2BP2 IGFBP5 IKZF5 IL15RA IL18R1 IL1RAP IL20RB IL21R IL33R IL6 IL7 ILF2 IMMP1L IMPA2 INCENP ING4 INHBE INO80 INO80E INPP5B INPP5K INSR INTS14 INTS2 INTS3 INTS4 INTS7 INTS9 IPO5 IPO7 IQCB1 IQGAP3 IRS2 IRX3 IRX5 ISCA2 ISG20L2 ISLR2 ITGA11 ITGA5 ITGA8 ITIH5 ITPRIP IVNS1ABP JADE1 JAG1 JDP2 JMJD6 JOSD1 JPH2 JUNB KANSL1 KANSL2 KANSL3 KAT2A KAT6A KATNA1 KAZALD1 KAZN KCND3 KCNE4 KCNG1 KCNMA1 KCTD15 KCTD16 KCTD18 KCTD20 KCTD6 KDM2B KDM4A KDM5B KDM6B KDM7A KHDC4 KHDRBS1 KHNYN KIAA1614 KIAA1755 KIF11 KIF14 KIF18B KIF20B KIF22 KIF23 KIF26B KIF27 KIF2C KIF4A KIFC1 KIRREL1 KLF11 KLF13 KLF2 KLF3 KLF4 KLF5 KLF7 KLF9 KLHDC2 KLHDC4 KLHDC7B KLHL11 KLHL12 KLHL24 KLHL28 KLHL42 KMT2A KMT5A KNL1 KNSTRN KNTC1 KPNA2 KPNB1 KRAS KRT14 KRT18 KRT7 LACC1 LAMA2 LAMB2 LARP6 LARS1 LATS1 LBH LCORL LDB1 LDB2 LDLRAD3 LDLRAD4 LETMD1 LFNG LGALS3 LGALS3BP LGR4 LHX8 LHX9 LIAT1 LIG1 LIMA1 LIMCH1 LIMS2 LIN54 LIN9 LIPA LIPC LIPT1 LITAF LMBR1L LMNB1 LMNB2 LMO4 LNX2 LONP1 LONRF1 LOXL2 LOXL3 LPGAT1 LRIG3 LRP1 LRP5 LRR1 LRRC37A3 LRRC47 LRRC75B LRRC8D LRRCC1 LSM14A LSM8 LTA4H LTBP2 LUC7L LUM LURAP1L LYRM9 LYSET MAD2L1 MAD2L2 MADD MAFG MAGEF1 MAMDC4 MAML1 MAML2 MAMLD1 MAN1C1 MAP2K5 MAP3K2 MAP3K3 MAP3K8 MAPK6 MAPK8 MARCHF8 MARCHF9 MARCKS MARK3 MARVELD1 MASP1 MAST2 MASTL MAT2A MATN3 MBD1 MBD4 MBD6 MBIP MBNL2 MBTD1 MCM10 MCM2 MCM3 MCM4 MCM5 MCM6 MCM7 MCM8 MCM9 MCMBP MCRS1 MCUB MDFIC MDK MDM4 ME2 ME3 MECR MED1 MED12 MED13 MED16 MED19 MED8 MED9 MEGF6 MEIS2 MEN1 METAP1D METAP2 METTL16 METTL17 METTL24 METTL2A METTL4 MEX3B MEX3C MFAP2 MFAP3L MFAP4 MFAP5 MFGE8 MFHAS1 MGA MGP MIA2 MICAL2 MID1IP1 MID2 MIDEAS MIDN MIER1 MIIP MIS12 MIS18BP1 MKI67 MKNK2 MKX MLH3 MLLT6 MME MMP16 MMS22L MN1 MND1 MNS1 MOCOS MORF4L1 MORN4 MPHOSPH9 MPI MRC2 MRE11 MRGPRF MRPL10 MRPL11 MRPL24 MRPL3 MRPS31 MSANTD2 MSC MSH2 MSL1 MSRB3 MTA1 MTARC2 MTCL1 MTF1 MTF2 MTHFD1 MTHFD1L MTHFD2 MTHFSD MTMR2 MTPAP MTR MTURN MUC1 MUTYH MVB12B MXD1 MXRA5 MYBL1 MYBL2 MYC MYCT1 MYH3 MYNN MYO19 MYO1C N4BP2 N4BP2L2 NAA16 NAA40 NAA50 NAA60 NAB1 NABP2 NACA NAF1 NALCN NAP1L1 NAPB NAPRT NARS1 NASP NAT10 NAV1 NCAPD2 NCAPD3 NCAPG NCAPG2 NCAPH NCBP3 NCK1 NCKAP5L NCOA5 NCOA7 NCOR1 NCR3LG1 NDC1 NDC80 NDOR1 NDRG1 NDST1 NDST2 NDUFA9 NDUFAB1 NEDD1 NEIL3 NEK2 NEMP1 NEMP2 NEURL4 NFATC3 NFIA NFIB NFKB1 NFKBIA NFKBIL1 NFXL1 NFYB NFYC NGDN NGEF NHLRC3 NHSL1 NIBAN1 NID1 NID2 NIPA2 NLE1 NMI NNMT NOA1 NOB1 NOD1 NOL11 NOL9 NOLC1 NOP2 NPAT NPC1 NPIPA5 NPM3 NPR2 NR1D1 NR1D2 NR3C1 NR4A1 NR4A2 NRBF2 NRCAM NREP NRG1 NRM NRP2 NRXN3 NSD1 NSD2 NSL1 NSMAF NSMCE1 NSMCE3 NSMCE4A NT5C NT5C2 NT5C3A NT5DC2 NTM NUAK1 NUCKS1 NUDCD2 NUDT21 NUFIP1 NUMA1 NUP107 NUP155 NUP214 NUP37 NUP54 NUP58 NUP85 NUP98 NUPR1 NUSAP1 NVL NXT1 ODC1 OLFML1 OLFML3 OPCML OPLAH ORC1 ORC6 OS9 OSBPL5 OSBPL7 OSGEP OSMR OTUD1 OXA1L OXTR P3H1 P4HA1 P4HA3 PA2G4 PABPC1L PACRGL PACS1 PALB2 PAPPA2 PAQR4 PAQR6 PARN PARP1 PARP11 PARP14 PARP16 PARP2 PARP6 PARP9 PARPBP PARVA PATL1 PATZ1 PAWR PAXIP1 PAXX PBK PBX1 PBXIP1 PCDH7 PCF11 PCGF2 PCK2 PCLAF PCMTD2 PCNX2 PCOLCE PCSK5 PCSK9 PCTP PDCD11 PDE11A PDE1C PDE5A PDE7A PDGFA PDGFRA PDGFRB PDIK1L PDLIM1 PDLIM7 PDPR PDS5B PDXK PEAR1 PELI2 PER1 PER2 PER3 PEX1 PEX11G PFAS PGM1 PHACTR4 PHB2 PHC1 PHF12 PHF13 PHF2 PHF21A PHF3 PHGDH PI16 PIEZO2 PIGA PIGC PIGT PIGV PIGX PIM1 PIM3 PIP4P1 PIP5K1A PIP5KL1 PKDCC PKMYT1 PKN1 PLAAT3 PLCE1 PLEKHA7 PLEKHF1 PLEKHG2 PLEKHO1 PLK1 PLK4 PLS3 PLSCR1 PLXDC2 PLXND1 PMAIP1 PNMA1 PNMA8A PNN PNRC1 POC1A PODNL1 POGK POGLUT3 POGZ POLA1 POLA2 POLD1 POLD3 POLD4 POLE POLL POLQ POLR1D POLR1E POLR2G POSTN POT1 POU6F1 PPAT PPFIA4 PPFIBP2 PPIH PPL PPM1D PPME1 PPP1CC PPP1R13L PPP1R15B PPP1R3B PPP1R3E PPP1R8 PPP4R1 PRC1 PRCC PRELP PRICKLE1 PRIM1 PRIMPOL PRKAB1 PRKAB2 PRKACB PRKCA PRKD1 PRMT2IP PRMT3 PRMT5 PRMT6 PRMT9 PROSER1 PROSER2 PRPF18 PRPF19 PRPF38A PRPF39 PRPSAP1 PRPSAP2 PRR11 PRR14 PRR16 PRSS23 PRUNE1 PRX PSAP PSAT1 PSIP1 PSMA1 PSMA4 PSMD12 PSME3IP1 PSPH PSRC1 PTBP1 PTBP2 PTCD2 PTEN PTER PTGFR PTGFRN PTGIS PTGS1 PTGS2 PTK7 PTMS PTP4A2 PTPN13 PTPN9 PTPRJ PTPRN PTTG1 PTX3 PXDC1 PXDN PXK PXMP2 PYCR1 PYCR2 PYGO1 QKI QNG1 QRICH2 QSER1 QTRT2 R3HCC1 R3HDM4 RAB12 RAB27A RAB30 RAB31 RAB3IL1 RACGAP1 RAD1 RAD51 RAD51AP1 RAD51C RAMAC RAN RAP1GAP2 RARA RARG RARRES1 RARRES2 RASSF5 RASSF9 RBBP4 RBBP5 RBL1 RBL2 RBM17 RBM23 RBM34 RBM39 RBM7 RBMX RCC2 RCCD1 RCHY1 RDH10 RECQL RELL1 RERE REV1 RFC3 RFC5 RFLNB RFWD3 RGMA RGS7BP RHNO1 RHOB RHOBTB1 RHOBTB3 RHPN2 RIF1 RIMKLB RIN3 RIT1 RMI1 RMI2 RMP64 RNASEH2A RNASEH2B RNF121 RNF122 RNF126 RNF135 RNF138 RNF168 RNF169 RNF187 RNF2 RNF208 RNF217 RNF220 RNF24 RNF26 RNF4 RNF41 RNLS RNMT RNPS1 ROBO3 ROR1 ROR2 RPA1 RPA2 RPL10A RPL11 RPL12 RPL13 RPL19 RPL21 RPL22 RPL23 RPL23A RPL26 RPL27 RPL27A RPL3 RPL38 RPL39L RPL4 RPL41 RPL5 RPL6 RPL7 RPL7A RPL9 RPLP0 RPLP1 RPLP2 RPRD2 RPS12 RPS13 RPS15A RPS16 RPS18 RPS2 RPS20 RPS24 RPS25 RPS27 RPS3 RPS6 RPS6KA2 RPS6KB1 RPSA RPUSD4 RRM1 RRM2 RRP15 RSBN1 RSL1D1 RSL24D1 RSRC2 RTTN RUNX1 RUNX1T1 RUNX2 RUSC2 RWDD2B RXYLT1 S100A10 S100PBP S1PR1 S1PR2 SAAL1 SAC3D1 SACK1D SAMD11 SAMD9 SAMTOR SAP30L SART3 SASS6 SAXO6 SBF2 SBNO2 SCCPDH SCMH1 SCN1B SCRG1 SDC2 SDE2 SEC31B SEH1L SEL1L SEMA3C SEMA3D SEMA4C SEMA5A SENP1 SEPHS1 SEPHS2 SERAC1 SERBP1 SERPINA3 SERPINB8 SERPINE1 SERPINF1 SERPING1 SERPINH1 SESN2 SESN3 SET SETBP1 SETD1A SETD5 SETDB1 SF1 SF3A3 SF3B3 SFMBT1 SFPQ SFRP2 SFRP4 SFSWAP SFXN2 SFXN4 SGCD SGCG SGF29 SGK1 SGO2 SGPL1 SH2B1 SH2B3 SH3BP2 SH3BP4 SH3BP5 SH3PXD2A SH3RF3 SHCBP1 SHMT2 SHPRH SIAH2 SIK1 SIMC1 SIPA1 SIPA1L2 SIX1 SKA1 SKA2 SKI SKIC8 SKIL SLBP SLC12A6 SLC16A1 SLC16A5 SLC16A7 SLC1A4 SLC1A5 SLC20A1 SLC22A15 SLC24A1 SLC25A24 SLC25A27 SLC25A33 SLC25A35 SLC25A37 SLC25A45 SLC27A3 SLC29A3 SLC2A1 SLC2A3 SLC30A7 SLC30A9 SLC31A1 SLC33A1 SLC35E2B SLC37A4 SLC38A1 SLC38A2 SLC38A4 SLC39A14 SLC3A2 SLC41A1 SLC43A3 SLC46A3 SLC49A4 SLC68A1 SLC6A9 SLC71A1 SLC7A1 SLC7A5 SLC7A6 SLC7A7 SLC8B1 SLC9A1 SLF2 SLFN11 SLFN5 SLIT2 SLIT3 SLTM SLX4IP SMAD4 SMAD7 SMARCA2 SMARCD1 SMC1A SMC3 SMC4 SMCHD1 SMG6 SMIM20 SMIM43 SMUG1 SMYD3 SMYD4 SNAPC1 SNIP1 SNRNP40 SNRPE SNW1 SNX21 SNX27 SNX29 SNX4 SOCS3 SOCS6 SOCS7 SOD3 SORCS2 SOX12 SOX13 SOX4 SP1 SPAAR SPAG5 SPART SPATA17 SPATA6 SPATS2L SPC24 SPC25 SPCS2 SPEN SPIN1 SPIN4 SPINDOC SPIRE1 SPMIP4 SPOCK1 SPOP SPSB1 SREBF1 SRRM2 SRSF1 SRSF3 SRSF4 SRSF7 SRSF8 SSPN SSRP1 ST3GAL1 ST3GAL2 STAC STAG1 STAT2 STAT3 STAT5A STAT5B STIL STK24 STMP1 STRA6 STT3A STX17 STX5 STXBP4 SULF1 SUN1 SUPT16H SUPT20H SUSD6 SUV39H1 SUV39H2 SUZ12 SV2A SVEP1 SWAP70 SYBU SYNE1 SYNE2 SYNE3 SYNJ2 SYNRG SYT15 TACC2 TACC3 TACO1 TAF11 TAF15 TAF1A TAF1C TAF4B TAF5L TAGLN2 TAPBPL TARS1 TBC1D15 TBC1D16 TBC1D22B TBC1D2B TBC1D31 TBC1D32 TBCCD1 TBK1 TBL1XR1 TBP TBX5 TCEA1 TCF12 TCF19 TCF3 TCF4 TCF7L2 TCHP TCIM TCOF1 TCP11L2 TCTN1 TDG TDP1 TDRD3 TEAD1 TEAD4 TEDC1 TEDC2 TEF TEK TENM2 TENT5A TERF2 TES TET2 TET3 TFAM TFAP2A TFAP4 TFDP2 TGFB1I1 TGFB2 TGFBR1 TGIF1 TGS1 THAP12 THAP6 THBS2 THBS3 THEM6 THG1L THNSL2 THRB THSD4 THUMPD1 TIAL1 TIAM1 TIFA TIMELESS TIMM21 TIMM44 TIMM9 TIMP2 TINF2 TIPRL TJP1 TK1 TLE2 TLE3 TLNRD1 TMA16 TMBIM6 TMEM100 TMEM106C TMEM109 TMEM116 TMEM119 TMEM128 TMEM130 TMEM134 TMEM18 TMEM200B TMEM201 TMEM204 TMEM209 TMEM218 TMEM220 TMEM237 TMEM267 TMEM268 TMEM39B TMEM41A TMEM43 TMEM94 TMPO TMTC2 TNC TNFAIP6 TNFAIP8 TNFRSF11B TNFRSF1A TNFSF4 TNFSF9 TNRC18 TNRC6A TNRC6C TNS2 TNS3 TOE1 TOMM7 TOP2A TOP3A TOPBP1 TOR3A TP53 TPBG TPD52L1 TPM1 TPP1 TPST1 TPX2 TRAF5 TRAIP TRAM1L1 TRAM2 TRAPPC6B TRIB3 TRIL TRIM11 TRIM27 TRIM45 TRIM59 TRIM65 TRIM66 TRIM68 TRIP10 TRIP13 TRMT10A TRMT13 TRMT1L TRMT5 TRNP1 TROAP TRPM7 TRPS1 TSC22D2 TSC22D3 TSEN15 TSEN54 TSHZ1 TSNARE1 TSPAN18 TSPYL4 TTC13 TTC21B TTC39B TTC8 TTC9C TTF2 TTK TTLL1 TTLL4 TUBD1 TUBE1 TUBGCP3 TUBGCP5 TUFT1 TULP3 TULP4 TUSC1 TUT4 TWIST1 TXNIP TYMS TYW3 U2SURP UACA UBA2 UBAC1 UBAC2 UBALD2 UBAP1L UBE2C UBE2D4 UBE2T UBIAD1 UBL7 UBN1 UBR7 UBTF UBXN11 UBXN2B UCP2 UGGT2 UHRF1 ULK1 ULK2 ULK3 UNC5B UNG UPP1 URB2 URM1 USP1 USP21 USP28 USP3 USP31 USP36 USP37 USP40 USP54 USPL1 UTP11 UTP4 UTP6 UVSSA VAC14 VANGL1 VAPA VDR VEGFA VHL VIPAS39 VLDLR VPS11 VPS13A VPS25 VPS33A VPS36 VPS37C VPS72 VRK1 VSIR VTN VWA1 VWA5A VXN WAC WARS1 WASF1 WASF2 WASF3 WBP11 WDHD1 WDR18 WDR25 WDR3 WDR35 WDR45B WDR5 WDR5B WDR62 WDR73 WDR74 WDR76 WDR82 WDR90 WEE1 WHAMM WIPF1 WIPF2 WNT3 WNT5A WRAP73 WSB1 WSB2 WWC3 WWOX WWP2 XAF1 XBP1 XPC XPNPEP2 XPOT XRCC1 XRCC2 XRCC4 XXYLT1 XYLT1 YARS1 YARS2 YEATS4 YIPF1 YLPM1 YTHDC2 YWHAH ZBED3 ZBED5 ZBTB1 ZBTB10 ZBTB14 ZBTB17 ZBTB18 ZBTB39 ZBTB44 ZBTB49 ZBTB5 ZC3H14 ZC3H6 ZC3HAV1L ZCCHC14 ZCCHC8 ZDHHC17 ZDHHC6 ZEB1 ZFAND5 ZFHX3 ZFP62 ZFP69B ZFP90 ZFPM1 ZFPM2 ZFYVE16 ZHX2 ZKSCAN2 ZKSCAN7 ZMAT4 ZMYM2 ZMYND11 ZNF202 ZNF213 ZNF214 ZNF22 ZNF239 ZNF24 ZNF25 ZNF280D ZNF281 ZNF318 ZNF331 ZNF33A ZNF354A ZNF362 ZNF367 ZNF384 ZNF395 ZNF408 ZNF410 ZNF438 ZNF468 ZNF48 ZNF496 ZNF500 ZNF503 ZNF507 ZNF517 ZNF518A ZNF518B ZNF519 ZNF521 ZNF532 ZNF548 ZNF592 ZNF598 ZNF609 ZNF618 ZNF619 ZNF624 ZNF639 ZNF652 ZNF689 ZNF697 ZNF7 ZNF704 ZNF706 ZNF740 ZNF747 ZNF768 ZNF770 ZNF773 ZNF839 ZNF84 ZNF862 ZSCAN12 ZSCAN25 ZSWIM4 ZSWIM8 ZW10 ZWILCH ZWINT ZXDC ZYG11A ZZZ3
Column: 41514_2018_23_MOESM4_ESM.xlsx-comparing_sign_diff_genes-gene_short_name_1
Caption: revealed a strong correlation with processes of the immune response among others (Supplementary Table **S1**)  Supplementary Table S1

Genes (400): ABHD17A ABHD8 ACAA1 ACSL5 ADAMTS10 ADAMTS5 ADAMTSL1 ADARB1 ADM ADRM1 AKAP12 ALAS1 ALOX5AP ANKMY1 ANTXR1 ANXA6 AP5Z1 APMAP APOL2 APOL3 ARFGAP1 ARHGDIB ARMCX1 ASS1 ATG4B ATOH8 ATP2A3 BCAM BLVRB BRI3 BST2 C1QTNF6 C3 CACFD1 CALM3 CAPNS1 CCDC124 CCDC61 CCDC71L CCDC8 CCDC85A CCL24 CCM2 CD14 CD320 CD38 CD79A CD82 CDC42EP3 CDKN1A CDKN2B CEBPA CEBPD CEBPE CEP250 CES4A CFP CHCHD10 CHCHD5 CHMP4B CHPF CHST12 CLEC11A CLIC3 CLIP3 CLTA CLTCL1 CNKSR3 CNN1 COL27A1 COPE COPS9 COX5B COX6B1 COX7A1 CRTC1 CSTB CTHRC1 CTSZ CUL7 CYB5R3 CYP26B1 CYP27A1 CYSTM1 DACT3 DAPK3 DCLK2 DDAH2 DDRGK1 DDT DDX39A DDX41 DEDD2 DEFA4 DEPTOR DGCR6L DNAH1 DNPEP DOCK6 DOK3 DSTN DYNLRB1 DYRK1B EEPD1 EIF3G EMILIN1 EN1 EPAS1 EPB41L4B EPDR1 EYA2 FAM110B FAM50B FAM78A FAT4 FBLN1 FBLN2 FLCN FRAS1 FTL FZD1 FZD5 FZD7 GABBR1 GAS1 GASK1B GHRL GJA1 GLS GNAS GNG11 GPC4 GPNMB GPX1 GRAMD4 GSDMD GSN GSTT1 GYG2 GYPC GYS1 H1-2 HADHB HCLS1 HDAC11 HDGFL2 HDHD3 HDHD5 HECW2 HFE HMG20B HPS4 HS1BP3 HSD17B14 HSPA2 HSPB1 ICAM1 ID4 IGFBP2 INHBA ISOC2 ITGB2 ITGB7 ITGB8 ITPR1 JAG1 JAM2 JOSD2 JPH2 KANK2 KCND2 KCNE4 KCTD20 KIAA1755 KLHL2 LAMB2 LAMTOR4 LAPTM5 LARGE1 LAT2 LGALS1 LGALS9 LIMS2 LIN7B LMOD1 LOXL3 LRG1 LRRC32 LSS LST1 LYL1 LYPD6B MAGI1 MAMLD1 MAP1LC3A MAPK12 MEGF8 MEIS1 MID1 MIF MMP9 MOGS MOSPD3 MRPL33 MRPL4 MRPS26 MRPS5 MTUS2 MXRA5 MYADM MYL9 MYO1F MYORG NAPA NCALD NCF1 NDUFA13 NECAB3 NEU1 NINL NOTCH3 NPAS1 NR2F6 NRN1 NRROS NUCB1 NUDT18 NUP210 OBSL1 ORAI2 OSR1 OSR2 PARP3 PATZ1 PDXK PDZRN3 PEPD PFKL PHACTR3 PID1 PIK3IP1 PIM1 PIN1 PIP5K1C PITX2 PKDCC PLA2G6 PLEK PLEKHA4 PLXNB3 PODNL1 POPDC1 POPDC3 POU6F1 PPFIA4 PPP1R14A PPP1R15A PPP1R3B PRG2 PRICKLE2 PRKAR2B PRSS57 PRTN3 PRX PSD4 PSMB8 PSMB9 PTK7 PTPN6 PTPRC PTPRCAP PTPRN PTPRU QPRT RAB11B RAB20 RABAC1 RARRES2 RASGRP2 RETREG2 RFTN1 RGS19 RHOB RHOQ RIMS1 RIPOR2 RPL37A RPS6KA1 RRAS RRBP1 RSPO3 RTL5 S100A9 S1PR4 SAMD1 SAPCD2 SCAND1 SCN1B SCUBE3 SDC1 SDC2 SEC61G SELENOM SFRP1 SFRP4 SH3BP5 SIRPA SLC12A7 SLC16A8 SLC17A5 SLC25A1 SLC25A38 SLC2A11 SLC2A5 SLC39A10 SLC4A3 SLC6A6 SLC6A8 SLC7A8 SMIM43 SMYD5 SNPH SNTA1 SNX18 SOX4 SPEG SPINT2 SPN SPP1 SPTBN1 SQSTM1 SRC SREBF2 SRGN SRRM3 ST13 STEAP3 STMN2 STOM STXBP2 SULF2 SUPT5H TANC1 TANGO2 TBCB TCEA2 TCEAL4 TCEAL9 TCF7 TCF7L1 TEAD2 TGM2 THBS2 THEMIS2 THRB TKT TLE2 TLE5 TMEM200A TMSB10 TNFAIP8 TNS3 TOM1 TP53INP2 TPD52L1 TPM2 TPM4 TPST2 TRANK1 TRAPPC5 TRAPPC6A TRIB2 TRIL TRPM4 TSC22D4 TSPO TWIST1 TWIST2 UAP1L1 UBL5 UXS1 VASP VEGFC VGLL3 VILL VPS26C WAS WDR13 WIPF1 WTIP XAB2 YIF1B ZCCHC3 ZNF227 ZNF337 ZNF395 ZNF419 ZNF622 ZNF862 ZSCAN18
Column: 41514_2018_23_MOESM4_ESM.xlsx-comparing_sign_diff_genes-gene_short_name_2
Caption: revealed a strong correlation with processes of the immune response among others (Supplementary Table **S1**)  Supplementary Table S1

Paper: PMC5895844 (part 1 of 2)
